Source: Rummagene, which extracts columns of genes from supplementary tables. Genes are given as human symbols even where the study used another organism, and not in the table's order.

Genes (20): FBXO44, RNF168, PJA2, UBE2V2, UFD1, STUB1, USP31, FBXO47, PSMB2, CUL4B, BARD1, RNF11, PPP2R5C, USP43, UBE2K, ASB17, LNX1, HECTD4, PSMB7, WSB2
Column: pone.0123581.s002.docx-0-Gene_Symbol
Caption: follow-up, which revealed cullin 4B (CUL4B) and F-box 44 (FBXO44) as the top hits (**S2 Table**)  Genes involved in ubiquitin-proteasome-mediated protein degradation that were primary hits in the siRNA screen for up-regulation of RGS2 protein expression.(DOCX)  Click here for additional data file

Paper: PMC4430315
